Paper: PMC9135762
Source: Rummagene, which extracts columns of genes from supplementary tables. Genes are given as human symbols even where the study used another organism, and not in the table's order.

Column: 41467_2022_30620_MOESM15_ESM.xlsx-Sheet1-Supplementary_Data_12_Absolute_values_from_TROOPS_mass-spectrometry_run_from_three_independent_experiments
Caption: LacZ probe sets. All detected proteins in each experiment are listed in Supplementary Data **12**  Supplementary Data 12
Genes (514): ETFB, MDH2, CPNE4, H2BC26, GNS, ADH1A, ENO2, FAM120A, ASS1, SLC25A3, LMNB2, ANPEP, APMAP, EMP3, ALDH1B1, PROCR, UBTF, SAMHD1, RPS16, CSPG4, HSPA9, KHSRP, MGST1, H2BC5, HNRNPD, KPRP, RPS7, FSCN1, HSPA6, HNRNPF, DDX4, EHD2, SLC12A4, S100A8, DCD, PHGDH, YBX2, RAB5C, CANX, CLTC, NEFL, JUP, EIF5B, CD276, RPN1, SELENBP1, SRSF11, TRA2B, HYOU1, H3-4, CPNE6, PLIN4, ANXA1, CFL2, MBNL2, NARS1, RALY, HSPA8, HSPB1, FABP5, H2BC18, ELAVL2, RPL10L, PPIA, ELAVL4, PABPC1L, RPLP0, ETFA, RRAS2, HADHA, TUFM, NNMT, ACSL3, GFPT1, DDX17, CTCFL, EIF5AL1, CPNE8, LRPPRC, DPP4, ACTBL2, HNRNPH3, AKR1C4, CD99L2, LDHA, VIM, SLC1A3, TGM3, ENO3, CSDE1, MME, CPNE9, LGALS1, U2SURP, H3-7, FASN, GSTM3, ITGB1, LDHB, GPD1, STBD1, SSB, HSP90B1, SLC27A3, NOLC1, FLNA, PCK1, ENO1, NPC1, DLD, ACTG1, DHX9, RPL17, PLEKHA6, NSDHL, PNN, AKR1C2, G6PD, PDCD6IP, GSTM5, KRT1, SRPX, GNAS, KRT2, ATP6AP1, ACADM, EMILIN1, ATP5PO, PMP2, RPL4, SLC25A4, SEC22B, PGM1, SLC22A3, ILF3, HSD17B4, SYNCRIP, CACNA2D2, RPS11, DSG1, ACADVL, LGALS3BP, ACP2, ACSL6, TMED10, RPL37A, MBNL1, FUS, P2RY12, DDX46, ACTA2, SRSF3, ACO2, PRDX1, ANP32E, VDAC1, MDH1, GPC4, HNRNPU, H2BC3, CD59, PC, FHL1, TNC, H2BC17, UBA52, POTEF, ASAH1, SRSF2, RAB5B, FDXR, LAMC1, KPLCE, TKT, ACSL4, HSPA5, CD47, EFR3B, ITGAV, SET, RPS27L, PABPC3, PDIA3, ITGA1, PPIB, MYO1C, SLC25A6, TUBA4B, SERPINB12, TMEM106B, HNRNPR, ACACA, TUBB3, P4HB, ECHS1, HSPG2, H2BC11, ACTG2, CPNE3, TUBB4B, ALDOC, CPM, HSDL2, RPS4Y2, RPL13A, TUBB8, RPL8, AOC3, GET3, XPO1, C1QBP, CKAP4, TUBB4A, RTN4, ACAT1, LAMP1, ARF4, HNRNPC, ACAA2, SRRM1, ADH1C, PRCP, POLD1, GSTM2, TNFRSF1B, RPL27, ALDH7A1, FN1, ANXA6, SSRP1, EEF1A2, PA2G4, GAPDH, RPS20, TPI1, H2BC9, RPL15, HSPD1, RPS15, FBN1, PABPC1, AP3B1, RPS2, TALDO1, COL6A3, CD44, H2BC21, CCT8, GNA12, ARG1, MATR3, CACNA2D1, POR, RPL5, ACTC1, SLC12A6, LMNB1, EIF3C, ACSL1, DSP, COPB2, DYNC1H1, FABP4, PGK2, DDX3X, LAMA4, ACTB, CTR9, RPS27A, NCSTN, CFL1, SLC25A5, CLTCL1, NEFM, HMGN5, BSG, APOE, RAB35, SDC2, GPC1, CPNE7, EPHX1, LRP1, ALDOA, CTSD, EIF4B, CPNE2, TUBB2B, RPL18A, DES, HNRNPA3, POTEJ, PLTP, EEF1A1, PRKAR2B, MANF, ALDOB, TST, AKR1C3, HSPA2, CYB5R3, SV2A, SRSF5, CD36, POTEE, NIN, PHLDB2, HTRA1, SRSF6, DSC1, RPL18, PGD, DOCK10, SRSF4, SLC25A31, RAB1B, ACOT2, H3-5, ACACB, IDH1, HMGB1, PTBP1, PKLR, HSP90AB1, TUBA1A, NONO, SRSF8, ADH1B, RPS4X, H2BC1, ALDH1A3, S100A6, LMNA, TMEM119, TGOLN2, ADH5, RPS8, MTHFD1, CD109, HSPB6, RPS3, UBC, DDX5, YBX1, ACLY, RPL22, VDAC3, TRA2A, H2BC12, FLNC, ARHGEF10, MFAP2, RAP1B, CS, NPTN, CTSC, PKM, HADHB, AKR1C1, EEF2, HNRNPK, M6PR, ALDH1A2, PCBP3, LTBP2, PFN1, RPL35, THRAP3, EEF1G, ASPH, LIPE, RPL24, PSAP, COL6A2, TARDBP, DDX3Y, RPL29, SND1, PCBP1, RPL28, LAMB1, RPL14, CD63, EIF4A1, MTCH2, ALDH2, PDHA1, HNRNPA2B1, LAMP2, SRSF7, SPPL2A, HSPA1L, HDLBP, H2BC14, SLC1A5, H2BC15, MAP4, MBNL3, GNA13, DECR1, SERBP1, SDHA, RBM25, SBSN, HNRNPL, WDR1, VDAC2, ALDH18A1, GPNMB, DLAT, ANP32A, PRKAR2A, RPS27, ITGA6, HNRNPA1L2, TIAL1, FUBP3, LNPEP, RPS9, RAB1A, RBMX, UGDH, ACSL5, POTEI, RPL7, HNRNPA1, MCAM, HNRNPH1, SRRM2, INA, TUBB2A, TSPAN3, RPL27A, PRSS55, ZRANB2, EIF5A, PXDN, HADH, AZGP1, TUBA3E, LRRC59, LAMB2, ANXA2, CCDC80, PCBP4, HNRNPH2, RPS3A, COL6A1, ATP5F1B, ATP5F1A, RPL3, NUCLEOLIN, PCBP2, EGFR, SFPQ, CPNE5, ANP32B, CD248, SLC3A2, TUBB6, EIF3CL, FBN2, RRBP1, RPL10, RPS25, NPM1, S100A9, PRSS3, TAF15, H2BC13, KRT18, PGK1, LPL, RAB5A, PEBP1, HSP90AA1, GBE1, GLUD1, UBB, TUBB, CLU, FLNB, THY1, ALDH1A1, HNRNPM, CTSB, IDH2, HNRNPCL1, PRDX6, KRT6B, RAP1A, YWHAQ, AK1, ALDH9A1, PLIN1, SERPINH1, RETSAT, SCARB2, NID1, CNTFR, FKBP10, PRDX2, EIF4A2, ANXA5, RPL13, GLUD2, ANP32D, ACTA1, ACOT1, PTPRA, SEC62, RBMXL1, ELAVL1, DAG1

Column: 41467_2022_30620_MOESM15_ESM.xlsx-Sheet1-Unnamed_7
Caption: LacZ probe sets. All detected proteins in each experiment are listed in Supplementary Data **12**  Supplementary Data 12
Genes (63): ANXA2, JUP, UBA52, ACTB, RPL13, FLNA, FGA, FGB, LTF, S100A8, SERPINB12, RAI14, KRT2, HORMAD2, KRTAP3-2, KPRP, EEF1A2, KRT6B, ANXA1, KRT81, HSPA8, PIP, DSG1, CTR9, ACACA, AZGP1, PKP1, NUCLEOLIN, PCCA, PRDX1, YWHAZ, CAT, TGM3, LYZ, KPLCE, ZG16B, FABP5, ETFB, PRSS3, DCD, HBB, KRT1, PC, EIF4A2, HADHB, HBD, FLNB, ATP5F1A, CDSN, SRSF11, ACLY, S100A9, ACACB, RPS2, DSP, PKM, TUBA1A, DSC1, MCCC1, CST4, DENND5B, FGG, GAPDH

Column: 41467_2022_30620_MOESM15_ESM.xlsx-Sheet1-Unnamed_13
Caption: LacZ probe sets. All detected proteins in each experiment are listed in Supplementary Data **12**  Supplementary Data 12
Genes (764): SRSF6, ITIH5, RPS8, COL6A2, SNRNP70, NRCAM, COL15A1, SND1, SV2A, LARS1, KPLCE, FTH1, GPC4, TF, RPL14, ANPEP, PEPD, RPL12, ARHGEF2, ACP1, PLIN1, DIP2C, FHL1, IGF2R, ME1, IQGAP1, VIM, TRA2B, VDAC1, DEK, PRDX2, EIF5B, ATP5F1B, CSPG4, JUP, DBNL, AAMP, RPS4Y1, SLC1A5, KDELR2, RAI14, LMNB1, CLIC1, NONO, ATP5PO, MATR3, SRSF11, TALDO1, GDI2, COPB2, SLC29A1, SHMT2, DHX9, MYOF, RPS6, COL1A1, SCARB2, PDGFRB, EMD, EMP3, LTBP2, ANXA2, RALYL, ZBED5, NID2, RPL7, RPL36AL, GNAI2, NDUFA10, ACACB, PA2G4, DARS1, MANBA, RALY, NUCKS1, LPAR1, SEC61B, PTPRK, UGDH, HSPB6, MAP4, RPL9, SVIL, HSD17B10, COL1A2, APRT, PRDX3, RAB2A, CFD, MFAP2, PDIA4, MYO1D, EMILIN1, PHPT1, RBMXL1, PAFAH1B1, AIFM1, DHCR24, B4GALT1, ARPC5, CTSB, COL12A1, PKM, TBL2, H2BC21, HSP90B1, DPH2, PDZD7, PSMB5, ARPC2, ENO1, EPB41L2, ACO2, PRDX4, CALR, RDH11, RAB21, EPRS1, ADH5, KIF5B, PRCP, SRM, NPTN, ACSF2, TNFRSF10D, ELAVL1, CKAP4, PXDN, GPR107, COL4A2, CHCHD3, STAT5A, PSAP, TLN1, PAICS, LILRB4, TTC7A, U2SURP, FUBP3, PITRM1, LMNA, CDC50A, AHCYL2, ARCN1, AK2, RPL34, CAST, CSRP1, DDX17, RAB11A, ALPL, LSAMP, TBCD, RTN4, SLC44A2, LGALS3BP, CD59, SPTAN1, TRHDE, HMGN5, TPRA1, PRDX6, CANX, ECHDC1, ADD3, UTRN, KRT2, CLU, SYNCRIP, TMEM179B, RPL10, CFL1, PHGDH, GSTP1, RRAGC, OSBPL11, SELENBP1, MAST4, ACTR1A, SCD, PNPLA2, RPS3A, HADHB, BLVRB, EIF4A1, XRCC5, MTDH, DLD, PCK1, EEF2, LAMB2, HSPG2, P4HA1, LAMC1, P4HB, SRPRB, NDUFV1, EIF2S1, PSMD11, CNBP, CYB5R3, ATAD3C, BCLAF1, PDHB, HNRNPA1, PCYT2, LASP1, ATRX, CSTB, PRKAA1, LNPEP, LSS, PRSS3, RETSAT, S100A8, LGALS1, AP2A1, MACROH2A1, AIMP2, EIF5A, IWS1, KRT6B, TUBB3, COPA, RRAS, ATP5F1A, MDH2, LMNB2, EPHX1, SLC7A6, RPN1, IDH3B, ACTG2, TOR1AIP1, ECHS1, SUCLG1, PPA1, SEC63, ETFB, PTPRA, SAR1A, UCHL1, HSD17B12, SRSF8, P4HA2, BSG, FN1, MRPS18B, RPS20, ACP2, CLMN, FLNA, HMGB1, DDX46, MCOLN1, CORO1B, SCRN1, HAVCR2, NEK9, UGP2, LAMA4, HNRNPD, NT5E, AGPAT2, HNRNPC, CCT2, ECH1, HLA-A, BCAP31, HDLBP, S100A9, FER1L5, CRAT, VDAC2, PRKAR1A, PPA2, DCN, GLIPR2, HMGCS1, ACADVL, PGK1, ASS1, HNRNPM, CCDC80, GNB1, SLC12A4, HNRNPL, AOC3, STT3B, G6PD, ZRANB2, HADH, ALDH1L1, BPHL, RPS2, SERPINB6, GPC1, CAPZB, ANP32A, RPA1, GANAB, GFAP, RPS11, DDX21, ITGA1, SAP18, SYNM, TMEM33, GSN, FBN2, TUBB2A, RPS7, PRDX1, STRAP, ACLY, CD63, LAMP1, HNRNPR, SEPTIN9, CD248, NUP153, FBN1, TCOF1, RAB10, GLP2R, AKR1B1, RPN2, SEC23A, RTF1, ATP5F1D, SLIRP, ABCD3, SERPINH1, COTL1, LIMA1, PTBP1, SEC62, HNRNPK, YWHAQ, PCBP2, LRPPRC, UQCRC2, PURB, TECR, DCAF8, HNRNPF, SEC31A, FABP4, GSTM4, LRRC59, AIFM2, AGK, GPD1, PNN, EHD3, HNRNPU, JAK2, PLEC, UQCRC1, FKBP9, HK2, PSMB1, RPS9, RHEB, SPTBN1, LPL, MCCC1, PEBP1, KPNB1, LUC7L2, CMBL, AK1, XPO1, ACAA1, PDCD6IP, HSPD1, ATP2B4, PLD3, DCTN1, NGLY1, TFAP2D, MRAP, RPL31, SUGT1, GSR, STAT3, RPL5, NSDHL, ARHGDIA, RPS5, PPP2R1A, LBR, MME, UPF1, CS, ACAA2, ATP5MF-PTCD1, ACSS2, MDH1, MYO1C, RPL4, ATP2A2, GBE1, HSPA5, USPL1, TMED2, THBS1, MLEC, TKT, TUBA1A, RPL35, ESD, NSF, TMED10, SDHA, APEH, ALDOA, CTR9, PDIA3, ANP32E, MGLL, SRSF3, AKR1C1, SUCLA2, ACAT1, COL18A1, RAB1A, ENO3, RPL3, RBM39, SDC2, EHD2, MCAM, DYNLT3, PSMB6, RBM4B, TMEM106B, SRSF1, M6PR, SH3BGRL, RAB14, SAMHD1, RPS28, ACADM, PFN1, POR, TGM2, SHMT1, HINT2, PSMA3, NPC1, TAGLN2, RAB5C, DCD, NMT2, SYPL1, HADHA, PREP, UBA1, WDR1, SRSF7, TGOLN2, RHOG, GLB1, RPL6, ESYT1, FLNC, ARL8A, CAMK2D, HSPA9, MRC2, SSB, ITGAV, ZG16B, THY1, PFKL, PAFAH1B2, CPD, NDUFA11, TXNDC5, MTCH2, ALDH3A2, LAMP2, HSDL2, AZGP1, COLEC12, LMAN1, FUS, TNC, VDAC3, PLIN4, LRP1, S100A10, NUCLEOLIN, EEF1A1, ADH1C, PC, CTTN, CNOT12, RPL30, MANF, AP2B1, PGRMC2, P2RY12, COL6A3, GAPDH, SBDS, PRKDC, CLTC, RPL28, ADAMTSL4, HTRA1, LAP3, HSP90AB1, ECD, NOMO1, SUMO2, ASAH1, GPAM, NQO1, PPIA, TIAL1, SORT1, PMVK, ANO6, CD44, SNRPD3, NDUFS1, YWHAZ, RPS3, NOLC1, CLCN5, TUBA4B, RPL7A, MRPL13, LAMB1, VCAN, AARS1, RCC2, RPL11, LIPE, COMT, KANK1, DECR1, ACADSB, ITGA6, CSDE1, RPL17, DDX1, PSMB3, ANP32B, DAG1, LOXL2, RPS4X, MAP1A, FERMT2, CAT, ARF5, BLMH, CDC42, TMEM135, ADIPOQ, RPS18, GRPEL1, SRRM2, PPIB, NID1, HUWE1, USP14, SLC3A2, TOP1, PDIA6, DSG1, PSMA7, SEH1L, ETFA, UBTF, NRP1, EGFR, GFPT1, CD58, CPM, HNRNPA2B1, QDPR, RPL8, SACM1L, FBLN2, PLBD2, PTGFRN, ACACA, EIF4B, XRCC6, PSMA2, ILF2, EIF6, SFPQ, DPYSL2, AHNAK, EPB41L3, SERBP1, RNH1, MYL6, RPL19, RPL18A, RPSA, RFTN1, CLN5, IDH1, HK1, GMEB1, TUBB, SNTB2, TRMT10C, CD68, DSC1, SNRNP200, ARG1, THRAP3, RPL10A, FAM120A, HTATSF1, OAT, CASP14, RPL29, CYB5A, DNAJA2, ALDH7A1, COPB1, MYH9, ANXA5, TUBB4B, IARS1, NAGK, DSP, ITGA5, ALDH1A1, NPM1, ALYREF, CCT8, IGF2BP2, MDGA1, RRBP1, UBA52, SLC2A4, IDH2, PGD, TNS1, PABPC4, APOE, LUC7L3, RPL13, CST4, MVD, LANCL1, ALDH9A1, PABPC1, HSD17B4, RUVBL1, CCT3, FABP5, DHCR7, DDX23, ITGB1, SCP2, UBR4, NARS1, AKR1C2, SLC1A3, SLC25A4, KPRP, PRPS2, ASPH, SRPX, NFS1, PSMA6, SLC25A3, ELAVL4, FASN, CD276, HACL2, TPI1, STBD1, ADH1B, PSAT1, HNRNPA3, HEPACAM, ILF3, DDX3X, PRRT4, CD36, SORD, AP3B1, HSPA14, PCBP1, RPL37A, HSPB1, ANXA1, EEF1G, GNA14, CACNA2D1, KIAA0319L, YWHAE, RPS14, RPL27A, MTHFD1, CDSN, PRKAR2B, ATP6AP1, USP5, COL6A1, PRPF8, PGM1, PLAA, RAN, KRT1, TCP1, ACTN4, GPD2, FKBP10, ENG, ACSL1, COL4A1, TUBB6, RPL18, ACTBL2, ANXA6, ARHGAP1, HNRNPH3, HP1BP3, PRNP, MFAP5, HYOU1, CACYBP, DPP4, PRXL2A, TNPO1, PCCA, ACAD9, ACOX1, VPS13C, YBX1, UBXN4, VCP, GLUD1, GSPT1, CAP1, FSCN1, EIF3C, AKAP12, CHRDL1, HSP90AA1, SLC25A6, ARPC4, TLN2, GNA12, ACSL4, DYNC1H1, NNMT, GSTK1, LDHA, HSPA8, ANXA4, HSPA4, LDHB

Column: 41467_2022_30620_MOESM12_ESM.xlsx-Sheet1-Supplementary_Data_9_Proteins_dysregulated_by_each_ADIPINT_targeting_GapmeR_independently
Caption: to be up- and 28 downregulated by each of the three GapmeRs (Supplementary Data **9**)  Supplementary Data 9
Genes (38): MARCKS, UBA1, COL3A1, CS, ALDOA, ALDH1A1, PDHB, RBMXL2, DLST, LPL, APMAP, FKBP10, ETFA, PDHA1, COL1A1, SAR1A, ACADVL, ECHDC1, ALDH1A2, GPD1, DECR1, ACSS2, ACACB, ACLY, ACSL5, DLAT, PRXL2A, ARHGDIA, HSD17B12, ETFB, ILF3, HADH, ACSL1, SCD, PKLR, FASN, FKBP1A, LETM1

Column: 41467_2022_30620_MOESM8_ESM.xlsx-Sheet1-Unnamed_1
Caption: for metabolic pathways including pyruvate metabolism and fatty acid metabolism (Fig. 2k, Supplementary Data **5**)  Supplementary Data 5
Genes (823): GASK1B, CXCL12, F2R, S1PR2, RSPO3, PLS3, ITGA2, RPL18, ASAP3, SLC7A1, WIPI1, ARFGAP1, ASCC3, SLC35B3, XG, MICAL1, RPS24, PTX3, SMIM43, TRAK2, FZD1, MYADM, FYN, TBC1D8, SEC31A, TCF4, PODN, FBLN1, PSIP1, MSRB3, TLN1, DKK1, BMERB1, CYP1B1, TFPI, AEBP1, STT3A, HTRA1, LMNA, ARFGAP3, NUCB2, AHNAK, FSTL1, TRIP10, UST, LAMP1, HS3ST3B1, PRKAG2, MASP1, PFKP, CMBL, CEP120, LDB2, MATR3, CTBP2, FAT4, MOXD1, MARCKS, RPL30, GLG1, SSBP2, TPM4, IFRD1, TIAM2, APBB2, RNASET2, RPS18, C1RL, PLIN1, HNRNPA0, ITGA11, MMP2, STAT6, SRPX2, LAMC1, RCN3, NRP2, CYP2R1, ADGRA2, RPL23A, SPTLC2, RNF220, COG5, ARHGAP26, ADH1B, SSR4, CLU, DIPK2A, RPS2, WDR43, ZNF521, LAMB1, ETV5, RALGPS2, TNFRSF12A, EIF3L, SFT2D2, NFATC4, FBXW8, IFITM1, TGFB1, RPL35, FAM110B, ADAM33, CAMLG, COL14A1, FGD1, PAM, FSCN1, PTPN21, PCOLCE, TUBA1B, FGL2, KDELR1, RPL17-C18orf32, NFYB, RPL36A, IFITM3, ADAMTSL1, IGFBP4, DKK3, COL1A1, PLAGL1, LPCAT1, ARHGAP1, RPL19, DUSP11, IGF1R, XBP1, SLC43A3, DOCK10, TGFBI, SPCS3, AARS1, BASP1, PROCR, APAF1, CCDC102B, RPL8, KITLG, ROR1, RGS10, COL1A2, SRM, EDNRA, ADAMTS6, SUMO2, QSOX1, ACTB, IFITM2, TPBG, SEPTIN7, NAP1L1, SDC2, ZNF385D, NFKB1, CBX6, GNB4, NECTIN3, MT1X, SLC7A5, TLX3, RPL26, DBN1, GALNT16, TGFBR1, SMAD3, APOD, CDC14B, STAMBPL1, BICC1, HEG1, TUBB, YAE1, CTSK, ELF4, IFI16, CAPG, SMARCE1, LUM, SRC, TUBA1A, ZFP36L2, MED17, CAPN2, SLC38A1, ADGRL4, PDE4DIP, PPIC, MCM6, SRGAP1, FAP, HNRNPA1, EFEMP2, MYOF, SAMD9, ALDH1L2, RASSF8, CLEC3B, SVEP1, FAM171B, TMED9, PABPC4, MANSC1, NME1-NME2, COL6A1, REV3L, PCNA, CD55, GALNT5, NEGR1, PNRC2, STAT1, SMARCC1, HNRNPA1L3, YAP1, FIP1L1, BOC, CREB3L1, ALYREF, PPP1R18, TYMS, RPS19, MTURN, SLC2A3, IFT46, HSD17B11, ABI1, HOXC8, RPF2, SETBP1, FBN1, VIM, RND3, LTBP1, STING1, SEL1L3, SPAST, POLR3D, C1QTNF6, TAGLN, CALU, PPIL4, FNBP1, ASXL1, LRIG1, OMD, GPX3, ARID5B, ANPEP, PRKCI, APPL2, TAX1BP3, CLIP3, APEX1, NIBAN2, RBM3, BCAT1, JMJD1C, GABBR2, PDIA3, PHC1, H4C5, C1S, EID1, SSR2, PHGDH, BCL10, SOX4, CRABP2, HEXA, COL12A1, RPL35A, SEMA3D, PLA2G2A, COL8A1, TCF12, AGA, LIX1L, NCOA3, VIT, MT1B, LRIG3, PLK2, GNG11, RPL22, TIMP1, CRYAB, TRAM2, ATP11A, EIF3E, FKBP14, AGTR1, AKAP12, NTN4, IGFBP7, GAR1, DNM1, BAX, CPA4, PIK3R1, IGFBP3, MT2A, GOLM2, ARF6, COL6A3, RPL10, UBE2L6, CCR8, TBC1D8B, TAF1D, ABCA8, PDCD11, HDLBP, SCRG1, PNRC1, STC2, NPNT, RUNX1T1, MAP4, HEXB, ARPC5, SEC24D, RPSA, ANKRD28, EIF3F, EPRS1, B3GALNT2, ANXA2, EPS8, EFEMP1, RPL21, ENOPH1, MFAP5, TMOD3, CSNK1A1, RAB34, AKT3, GPR176, TMEM263, TMEM267, RPL5, ZEB1, EMP1, DCN, ZIC1, EML1, TIMP2, MMP8, PRTFDC1, RPL13, FLRT2, AJUBA, SGMS2, EEF1B2, RPL7, IER3, WARS1, RNH1, RPLP1, RAB11FIP2, PDGFRL, IRAK3, FBN2, UHRF2, RPS4X, THAP12, YBEY, CTDSP2, FAS, MRC2, CLIP2, SNAP23, FBLN5, MTHFD2, HP, RPL17, ZNF432, PID1, ATP6AP2, MLLT11, UACA, GTF2H2C, ZNF217, FBLN2, FAXDC2, SIRPA, IL6ST, PPRC1, ZNF460, NXPE3, UNC5B, F2RL2, MIDN, ZCCHC7, MYO10, ZYX, UGDH, ACVR1, MAOA, IGFBP6, AHR, DOCK5, CYTH3, RPL7A, RPL34, FAIM2, EDA2R, C12orf75, ANP32B, VDR, TCEA1, TNXB, RECK, ZFP36, FZD6, FLNA, TPM1, P3H2, PLXNB2, ARHGEF10, CRLF1, TP53, LRRC66, EMP3, FAM180A, MTHFD1L, TENT5A, GNL3, PLPP3, TRIM59, ARRDC3, FRMD6, CYBRD1, PHLDB1, ZNF713, TOP2B, RPL24, S1PR1, MAGED2, RAB31, MYO1B, ZNHIT6, CEP85L, SMCHD1, MFAP2, PFKM, PCGF2, RIPOR1, CSNK1G3, IDS, KPNA2, RAP2B, ADAM9, EIF4B, DPT, PPIB, DPP4, LIMK1, SCRN1, MYO1D, LAPTM4A, GLIPR1, SERPING1, TNFAIP2, SAMD9L, ZFP36L1, PSAT1, PSMB9, SP100, WNT5A, PML, UBE2I, SMURF2, ERP44, RPGRIP1L, AK5, ZFP62, RPS11, HDAC2, PXN, TCF3, PMM2, RPL12, FILIP1L, TGFBR3, ETS1, RPS7, MEDAG, KLF7, PDGFRA, PRPF38B, NT5E, C1R, PRDX4, METTL5, SLC8B1, EPB41L2, GNPNAT1, PRKDC, NFIX, TGFB1I1, CALHM2, COL3A1, ELF1, GOLM1, CCN1, TFRC, CD44, SLC25A37, INHBA, SYT11, DNAJC10, MC5R, PLEC, CAMK2N1, PIBF1, TNFAIP3, RCC1, INTS6L, TRIM16, SLC9A9, A4GALT, PAPPA, MXRA5, RPS27, ST8SIA1, LOX, NREP, STAG1, SFXN3, CNOT8, SASH1, ATP8B2, BEND6, ERGIC3, RPL9, MYSM1, DAB2, C12orf57, CCL2, LPAR1, RAD50, GNPTAB, RPS3A, RUNX1, IL1R1, MBOAT2, COMMD6, H4C11, ALPL, STX2, RPL3, P4HA1, AADAC, ADIPOQ, RPL28, EIF3D, THG1L, POLH, CDKL1, IMPDH2, IPO5, NABP1, CPT1A, PTPN9, TCP11L1, RPL36A-HNRNPH2, SAMHD1, CLCN3, CHN1, NOB1, CEP57, TTLL3, RPS29, HNRNPDL, LAYN, TCF7L2, MYL12B, ALCAM, COTL1, POLG2, RPS17, TTC3, PDP1, CST3, TM4SF1, SH3RF1, TOP1MT, RASSF2, SRI, PKD2, ASNS, RPL10A, PDE7B, COL6A2, HNRNPA3, KDELR3, DTWD1, CAMK2D, GOLIM4, DCTN2, ALDH18A1, AFF2, SPRED1, TMEM45A, MARVELD1, BTF3, CILK1, TRMT1, RPS21, PA2G4, PTK7, TMEM119, RPL27A, RPL31, RPL37, RPS8, ZNF177, SF3A2, NACA, CSF1, DZIP1, ECM1, TWSG1, SLC2A14, ITGA5, CCDC34, RPS10, THY1, RPS3, THBS2, REXO2, MAN2B1, RSL24D1, ZBTB2, SLC12A6, ABCA9, ABCA3, GLT8D1, ENPP2, AXL, MFAP4, RPS16, S100A10, AHNAK2, FXYD5, EMX2, WDR75, GPX8, GALNT7, C1orf21, ACSS3, VEGFC, FKBP10, ARHGAP29, ILK, RGL2, PRRC1, RAB23, RNF24, AP3S1, SULF1, TGIF1, OLFML2B, ADAMTS5, PTGER2, POSTN, ADAM10, HAS2, PAMR1, MT1A, OSBPL3, PXK, LOXL1, ZNF841, STMN1, CHRAC1, IL13RA2, CITED2, SHOC2, HNRNPC, CERS5, TOMM7, CILP, DNMBP, OGN, CHSY1, MAX, PRRX1, PDE5A, JAM3, RECQL, PFN2, LMAN1, SRPX, SLFN11, PAXBP1, CCNI, RPS15A, ZMAT3, VASN, TULP3, TMSB4X, RSRP1, EEIG2, SETX, CDIN1, SMAP2, CTHRC1, TRIM25, KCNK2, COL21A1, ELK3, TRIB2, ACTA2, TBX15, CCDC80, CFAP97, HMGN2, GLT8D2, GLS, SOD3, RPS12, CLEC2B, RABAC1, TRNP1, ECM2, PLAU, SLC44A1, RBFOX2, DENND2B, ASPN, TOR1A, RAB8B, WLS, DRAM1, FUT8, RBMX2, BMP1, FABP4, IFT20, SERPINE2, VCAN, GPSM2, TMEM258, MVP, TIMP3, CDC25B, LDAF1, TEX10, LDB1, SNX7, PTGDS, DPYSL3, FKBP9, CLDN11, SCN8A, TP53BP2, SERPINE1, FLNB, CNN2, THBS1, PPL, SMIM30, COX7A1, H6PD, CHCHD3, TRIM22, PRSS12, RNF145, DMTF1, RPL23, ITGB5, CDON, JDP2, RBMX, ATF6B, SLC9A7, RPL32, BCL11B, FHL2, GYG1, CCND1, RPS5, PEA15, TUBE1, SNAI2, RAB3B, CKAP4, YBX3, FST, RPL22L1, SLC9D1, OSR1, VSTM4, TAGLN2, OSBPL6, EPHA4, GBP1, LAPTM4B, TNFSF10, OLFML3, CD99, TMEM200A, SLC7A11, RPS6, FKBP7, ACTG1, TAPBPL, PLP2, LRRC32, GSN, NPM1, ISLR, NCS1, CD59, FN1, SLIT2, KLF4, ANKRD36C, ACKR4, KCTD12

Column: 41467_2022_30620_MOESM9_ESM.xlsx-Sheet1-Unnamed_1
Caption: Supplementary Data 6
Genes (524): CIDEC, EXTL3, PANK3, ATL2, HMGCS1, HOXB6, LONRF3, FDPS, SLC19A1, SERPINB6, DTX4, MGLL, HMGCR, ASAH1, ADAMTS12, ARRB1, ALAS1, LVRN, ALG8, PDE8A, MOCS1, TST, AGMO, LRP8, ACYP2, MRAP, PPP2R5A, OPRK1, ELOVL1, NR1H3, PIEZO1, PALM2AKAP2, PRKACA, QPCT, UVRAG, ACO1, NDUFB9, STXBP1, CPM, PTK2B, HSDL2, FAM219B, LIPE, TMEM245, DDI2, ZNF391, ALDH3A2, RNF125, MID1IP1, GLUL, FBXO8, ACSL3, ACOT2, GRAMD1B, ZDHHC3, SV2A, PLA2R1, AKAP1, HLA-DMA, CA5B, PHTF1, APBB1IP, RGS7BP, ATP9A, NT5DC1, SNTB1, HEPACAM, LETM1, AGPAT2, NPR1, OGG1, HSD17B4, ALG9, CCDC69, PSMD14, GAS2L3, ECHS1, CAPN5, GARRE1, RNPEPL1, MAST4, SLC20A1, WBP2, TMEM135, CPEB2, SLC25A1, PTPRF, HFE, GBE1, MLXIPL, NRDC, HMBOX1, SCCPDH, FPGS, SLC25A45, CLMN, RXRG, UBQLN1, C3, SLC25A33, TF, MKNK2, EPDR1, AOC3, SELPLG, DOCK11, CYRIA, PC, ACACA, GPER1, KLHL21, SLC25A20, ETFDH, FNIP2, PDE1B, R3HDM1, NKAIN3, SLC25A52, TRMT2B, ACAA2, TSPYL2, BLTP3A, ZNHIT1, MRAS, MEF2C, ZNF385A, PFKFB1, USP33, PRDX2, CCDC92, DNAJB13, KRT79, OASL, MPC2, TP53INP2, KLB, FMNL2, LPCAT3, PRUNE2, ZBTB42, ACACB, IDI1, KIAA0319L, G6PD, BANK1, XPR1, USP30, CRAT, DENND1A, RHOB, PRKN, GPD1, KLHL31, DECR1, ST3GAL6, FRMPD1, NUPR1, PDZD2, PCYOX1, CHCHD10, FYRD1, ABCA1, FYB1, LIPA, NOTO, IBTK, DGAT1, CMYA5, TECR, TKT, SLC22A5, TOB1, ADIPOR2, SQLE, SPRY3, PDK4, PHYKPL, RTN3, H1-2, CASP7, PNPLA3, DCAF6, NDUFV2, SLC16A7, IMMP2L, CD96, HIPK2, PCBD1, GCLC, STK39, ACAT2, FANCA, KLHDC8B, JMY, SLCO4C1, LSS, KIF26B, PREX1, FAM89A, HADH, OXSR1, PSMA7, GPATCH11, RETSAT, UCP1, SLC38A12, UBE2NL, DGAT2, TMED5, ACADVL, USP25, MOGAT1, ACER3, KIF21A, CD46, EBAG9, PM20D1, SLC29A1, FGF13, ALDOC, TBC1D16, FASN, CNTFR, POLD2, CYP51A1, PPTC7, TTC7B, CABLES1, PDHB, COQ2, SERPIND1, ACOT1, SH3PXD2A, SCAMP5, KCNQ3, ME1, PRRT4, FLVCR1, TMEM120A, CKMT2, BCL2, PRDX5, SURF4, DHCR24, LACTB2, BHMT2, C2CD2, ACSL1, GPR180, CETN2, ISOC1, ACADM, INSIG1, AP1B1, ALDH1B1, P2RY12, PDE3B, CYB5A, ANO6, ADAM12, ARK2N, ACSS2, PLCH1, SLC24A2, PPARG, SYN2, DMXL2, DNAJA1, ITIH1, COL4A1, GPR34, HINT2, CATSPER2, PREB, RMDN3, TXLNG, BCAP31, DHRS3, EPB41L4A, NUDT19, EIF4EBP2, CHRDL1, UTRN, TRIO, ACY1, HOMEZ, GSE1, DENND4C, MRPL46, PDHX, DNAJB9, SCARB1, ZRANB1, AMBRA1, ATXN7L1, SLC25A51, THRSP, TM7SF2, PFKFB3, LARP4, ABCB10, CHPT1, APOC1, SLC2A5, PCCA, BOK, CYP4F12, SLC67A2, ECI2, RIPK1, ANO10, USP51, PARP3, REEP6, KCNIP2, IMPDH1, LAMB3, EXOSC8, SLC25A13, ACLY, RAVER2, SPSB1, SLC41A1, ADA, UTS2B, GPT2, AKR1B1, PNPLA2, PRXL2A, MARCHF1, TESK1, FAIM, CEBPA, MVD, OXCT1, MCOLN1, PIGS, SGK2, SLC22A3, AMMECR1L, HSD17B12, IARS2, MME, RAD9B, IFI6, SORT1, ALDOA, TJP2, TUB, VKORC1L1, SLC7A10, HYAL1, DHCR7, SDHA, SC5D, CDK9, PIK3C2A, EMP2, SAT1, TMEM140, DMKN, SUCLA2, MRPS15, SLC2A4, GDF11, ACADS, HMOX1, RGL3, FLVCR2, ELOVL6, OAZ1, GPAM, PCYT2, ATXN2, SLC19A2, KCNAB1, FADS1, KIAA1958, NID1, PER3, NRCAM, GCSH, ETFA, TNFRSF21, HACD1, AGPAT4, NCOA4, NQO2, SRCIN1, RNLS, F8A1, COL4A2, OAS1, HIBADH, TSC22D3, RHOQ, EBP, PEX3, EFNA5, CDKN2C, RHOT1, TMT1A, SPAG1, PRKAR2A, GDAP2, HAVCR1, PTPRM, LY75, HIBCH, ATP1B3, ANK2, AIFM2, EPB41, MARK2, TRIM24, STARD4, ACAD11, SLC25A35, CYP4F22, MARCO, PDK1, CYB5R1, MYO5B, TMEM164, PGM1, ACSF2, UCP2, HEBP2, FGR, MID2, MTMR10, GDE1, LRRC8B, ALDH1L1, SLC22A23, OGFR, SREBF1, NDUFS1, MARCHF2, WSB2, GYG2, CAT, ANKDD1B, AQP7, PEBP1, ATOSB, KANK1, RHOG, AK3, LNPK, ALKBH5, GUCD1, ATG4D, HSBP1L1, TSPAN15, KCNB1, ITPR2, ACHE, DHRS11, DLD, PSMD1, PCOLCE2, ETFB, NSDHL, PLEKHH1, SCML1, BHLHE40, S100A13, PTPN1, ATG4A, ME3, NPAS2, MCAM, KLHL25, ERG28, MAPK10, FGD4, BAG5, ADORA1, CFLAR, CYCS, HAUS2, GHR, AOC2, SLC27A3, NXPH4, SLC2A6, CPT2, MSRA, OXSM, ARFGEF2, TGM2, MMUT, STON1-GTF2A1L, TRHDE, TXNDC16, POLK, STYX, ACER2, HSPB8, TIMP4, TERF1, BPHL, MOSPD2, PPP1R3B, TRAF3IP2, RREB1, TENM4, GRK3, UBAP1, STX11, PRKAR2B, SLC4A4, PALMD, GCOM1, MYZAP, ITGA6, ELOVL5, BCKDHB, NPC1, OSBPL11, ZYG11B, GADD45A, LRBA
